Paper: PMC11887395
Source: Rummagene, which extracts columns of genes from supplementary tables. Genes are given as human symbols even where the study used another organism, and not in the table's order.

Column: 12935_2025_3705_MOESM4_ESM.csv--Unnamed_6
Genes (37): APOD, ASPN, BST2, C11orf96, C3, CFD, COL1A1, COL1A2, COL3A1, COL5A2, CTHRC1, CXCL9, FN1, GSN, HLA-B, IGFBP6, IL32, JUNB, MMP1, MMP11, MT1X, PLAU, POSTN, PTGDS, RPL13A, RPL21, RPL26, RPL31, RPL7, RPS17, RPS20, SOD3, SPARC, TIMP1, TMSB4X, ZFP36, ZFP36L2
